Paper: PMC8122436
Gene lists read by software from the paper's tables and supplementary files (Rummagene). Names were converted to human gene symbols, whatever the organism studied; row order is not kept.

Column: cancers-13-02014.nxml--STs
Caption: colorectal cancer cells to 5-fluorouracil (5-FU) induced by inhibition of miR-135b or miR-182 [120] (**Table 6**)  Sialyltransferases involved in chemoresistanceST3GAL1ST3GAL4/6ST6GAL1ST6GALNAC1ST6GALNAC2ST8SIA4
Genes (5): ST3GAL1, ST6GAL1, ST6GALNAC1, ST6GALNAC2, ST8SIA4
